Gene lists read by software from the paper's tables and supplementary files (Rummagene). Names were converted to human gene symbols, whatever the organism studied; row order is not kept.

Genes (143): INA, SLC17A7, MAPK8IP3, ITGAM, HTR1B, SH3TC2, SRR, NETO1, KIF3A, HERC2, STK25, ALS2, PLXNA1, GJA1, SRC, RAB14, GLRA3, MMP3, LRP6, NEUROG2, MSTN, CACNG4, CPA1, TM9SF4, SHANK2, KCNJ2, GSTM1, POU2F3, ZBTB18, NKX6-2, PRKCI, AFG3L2, VPS26A, ZEB1, MECP2, STXBP5, ATN1, PIK3R3, AP3D1, TMEM38B, PLA2G4B, GJC1, LHCGR, KCNC2, CNTN2, AFF1, PRKCD, TRAF4, DEDD, CACNA2D4, RTN4, CES3, PLCB4, TBXT, PDE6A, PHF8, BLOC1S6, ROCK1, EPHA4, DNMT3B, FYN, FSHR, SCUBE2, OCRL, RGS3, CDK5R1, ALOX12B, CCL21, RAB10, SOS1, UBE3A, MAP2K5, TRIM11, TMED2, TRPV5, KCNN4, PHOX2B, PDZD8, NPFFR1, ABI2, PCDHB11, ITGB8, BCL10, CYP3A4, PRKAB1, DGAT2, LIAS, OMD, LMO4, MCHR1, SEC24B, GABRA4, NDUFA13, ARFGAP1, PCLO, FMN2, PIK3R5, VWF, NTRK3, PLEC, MYH10, HTR6, GLI2, LIN7B, CHRNE, EMX2, GNAI1, PPARGC1A, PTH1R, KIRREL3, ICAM5, TGFB1, PFDN5, ZDHHC17, SCN5A, TPH2, RASGRF1, DCDC2, ATP1A2, CCL4, LRRN4, ALDH18A1, WIZ, SOX2, PLD2, CTSS, TGFB3, SEC23IP, SLC8A3, LHX5, CD274, IDUA, GRIA2, PKD2, CACNA2D2, KCTD13, NRXN1, GALNT1, HMX1, MAS1, DCX, RYR2, MAPK13
Column: NIHMS1537448-supplement-SI_dataset_2.xlsx-SI_Dataset_S2_MAGMA-neural-gene-Unnamed_90
Caption: of 698 manually curated gene sets with a neural theme (subdivided into eight categories) (**Supplementary Dataset 2**)

Genes (141): LAMA3, SCT, KLK8, DLG5, LTBP1, ACOT11, KCNJ6, LDB1, GNAI2, GFRA2, ALDH3B2, MBD4, CIP2A, DLGAP2, MC2R, PIK3CA, VPS29, SSPN, DFFA, SIRT1, PARK7, SLC17A6, MPV17, CLDN5, CWF19L2, ALOX15, GBX2, MAP3K7, CPEB1, GJD2, ARX, CCL5, FRS2, MYO5A, MAPK14, MAP3K4, KCNB2, KCNQ1, CUZD1, SOX2, SEMA4D, RAPGEF2, LRP4, AMIGO1, SCN7A, REEP5, PTPN9, RAB32, GPR26, PIK3C2B, PPP1R15B, GABRA5, JPH4, SLC5A7, GABBR1, CDK5R2, CHRNG, SIX4, ROBO3, CPA4, DUSP1, RYR3, SBF2, S1PR2, TRPC4, ATG4B, GLI3, KIF3B, WNK2, HCRTR2, MITF, TMED10, GAP43, TRPV2, CXCR3, PACSIN1, SPP1, PDE6C, ZNF266, PITX1, SOX3, DCLK2, RHOA, PML, EDARADD, MAP2K7, SLC38A2, UBR1, NEK4, HOMER2, TUBB3, HOXA1, EPHA4, HTR7, GRIN3A, PCDHB10, INPP4A, KCNQ5, TLR2, GJB2, DPH1, HTR1D, ADGRG1, DBH, PLCG2, AP3M1, SLC32A1, HOOK3, ADGRE1, TRAK2, TCOF1, PLA2G4C, KIF3A, ITPK1, FGD1, DISC1, CHRNA10, PPP3CA, CHP1, EMX2, PRNP, GDNF, PINK1, SEC23B, ATP1A3, SLC6A16, XCL1, NR4A2, ENTPD1, NPVF, PLP1, NPAS3, WASF1, OPRK1, SLC30A3, EPS8, TM4SF19, LGI4, ALS2, GRIA3, PSEN1
Column: NIHMS1537448-supplement-SI_dataset_2.xlsx-SI_Dataset_S2_MAGMA-neural-gene-Unnamed_91
Caption: of 698 manually curated gene sets with a neural theme (subdivided into eight categories) (**Supplementary Dataset 2**)

Genes (146): PSEN1, SZT2, MAPK8, GHR, PCLO, ATXN1, PEX2, PIKFYVE, GRIA1, NGEF, KLHL12, NAGS, KCNK6, NKX6-2, RAB5A, HTT, BDH2, RGS14, SPTAN1, JAM3, ZNF804A, LGMN, OPALIN, RELN, PLXNA2, PPP3CB, PIK3CB, UBR3, NR2F6, VAX1, OAT, MSX1, KMT2B, LIN7C, GPC3, RAB14, CYP1A2, TAL2, MC3R, CPA5, JARID2, NDNF, SEC23A, HJV, GFRA1, ZNF423, PITX2, GABBR2, NETO1, SRF, NAGLU, KCNK2, MDK, DLG4, SCNN1A, KIF22, CACNG7, SYNDIG1, DSC1, BARHL1, PLA2G4D, TLR4, TRPC5, DENND1A, TFAM, IL21R, EPHA6, DENND1B, LSAMP, CDH23, ZMIZ2, LTBP3, ZEB1, KCNK13, GNAI3, ATP1A1, SCN8A, RHOD, UPF3B, SLC35F2, UPF2, TSC1, OPRL1, GPSM1, DLG5, PCDHB9, PSEN2, OTP, NRXN1, ISLR2, MALL, SARAF, TOR1A, SLC8A1, OPHN1, HOXA2, ALOX15B, ADGRL4, ADNP, ERCC8, TRIM32, PLN, EPHA4, PDE6B, CACFD1, IREB2, GLRB, GRIA4, NOG, DNAJC5, KIFAP3, LHX2, MED1, ADGRL3, CCL7, TRPC7, KCNQ2, COL25A1, CCL2, PICALM, DGAT1, GCNT1, SYT9, LAMA5, RAB3B, MPZ, VPS35, PMP22, ITPKA, HTR3A, SYNRG, GRIN3B, GLS, GABRB2, RAB31, GLMN, SLC4A7, GCM2, HOMER1, DHCR7, SFN, ERBB3, HERC1, TRIB2, TUBA1A, SHANK3
Column: NIHMS1537448-supplement-SI_dataset_2.xlsx-SI_Dataset_S2_MAGMA-neural-gene-Unnamed_92
Caption: of 698 manually curated gene sets with a neural theme (subdivided into eight categories) (**Supplementary Dataset 2**)

Genes (146): UGT8, MARCKSL1, SLC4A7, DIP2B, FAM3D, CPED1, VASH1, SLC38A2, LNPEP, NKAPL, TPCN1, FAM241B, DLC1, GSC, CYP2C19, ATP1B2, PTGS1, CATSPER1, SCNN1B, NDEL1, POU1F1, SMAD2, BLOC1S5, LRRC4C, GNAL, ST3GAL6, GLS2, RPS6KA5, CARTPT, F11R, AP3B2, GABRA1, PIK3CD, SHANK3, MPDZ, MYO7A, TAL2, GHSR, PLXNB2, CNTN4, OPA1, KLF13, PTCH1, MAOA, E2F4, CACNA2D2, PPP3CC, GFRA3, CNTNAP1, KIF3A, GLG1, ATP5F1A, MYCBP2, MECP2, CAMK2G, DLG3, PINK1, PHOX2B, PTPN11, LPAR4, MAST1, SYT6, COBL, LGI4, KCNQ2, RPSA, KCNK12, ITPKB, PIK3AP1, CCL3, SERINC5, TCOF1, WLS, SRCIN1, PPP1CA, JUN, RND1, NCAM1, MAPK8IP1, TNFRSF1A, SLC26A4, MAPK9, CHST8, GABRB3, HIC2, ZEB2, SCT, PLA2G4E, BSCL2, SLC12A6, SLC17A7, SPART, PSEN1, JPH2, HTR3B, NKX6-2, GRIK1, HOXB1, KCNE2, GRIA2, IL1RAPL1, ERBB4, PRKACA, ATP6V0A4, RARA, OPRM1, LRRTM1, SCN9A, PCDHB6, RAB11FIP2, CLCN2, DNAJC5, ITGB1, KAT6B, LINGO1, HTR3A, DENND4B, MYO6, PKD1, MC4R, ZNF804B, MED12, PACSIN1, CORO1A, ZDHHC17, KCNQ3, RAB5B, ESR2, HIF1A, DSCAM, CRIPTO, KIF3B, ADGRV1, CCL19, SLC8A3, FBXL16, PRKAB1, RAB39A, SEC31A, GFRA2, TFAP2A, CLCF1, DRD1, TACC1, SEC24A, LAPTM5
Column: NIHMS1537448-supplement-SI_dataset_2.xlsx-SI_Dataset_S2_MAGMA-neural-gene-Unnamed_93
Caption: of 698 manually curated gene sets with a neural theme (subdivided into eight categories) (**Supplementary Dataset 2**)

Genes (142): LMTK1, DCLK1, CAPN14, GRID2IP, MAFB, NDUFS4, TULP3, CATSPER2, EPHB2, ESPN, TMEM163, TMED2, RAB5B, GJA1, GRIA4, MED24, PIK3CG, PRPH, LYNX1, LRP4, MPZL3, PRKCE, KCNQ4, SCNN1D, JPH3, MECP2, ZNF24, DIRAS1, CYP2D6, MECOM, FBXO45, NT5C2, ZNF423, HTR3B, SPAG6, CLCN3, PPT1, NLGN3, GNAT3, TDO2, LHX8, XPC, MAP6, CNTN2, RARB, KIT, GTF2IRD1, VCP, ITPKC, DLG4, TAC1, UBE2K, PPP3R1, FOXB1, ROBO1, PLA2G4F, ZBTB18, FOXP3, KCNJ6, GABRA2, RTN4R, PTPRF, FAM204A, LIN7A, M6PR, SCN10A, COPE, PTPRA, USH1C, SLC17A6, RAC1, NDNF, WNT1, PSPN, KIF13A, CREB1, PCDHB4, MYO7A, MC5R, TNFRSF1B, LAT2, SUOX, ATP2B2, PEX13, DRD2, ATP2A2, RPGRIP1L, TRRAP, CUL5, CIDEB, SCAMP5, NAGLU, B4GALT1, PRKN, SET, ATG7, GRB2, SAR1B, NETO1, GJC3, CLTCL1, SCAP, SLC6A2, GABRD, GLI2, ESR2, GRIK2, PTGS2, CCL21, FXYD4, LPAR1, EPN2, DIRAS2, OTC, KCNE3, GLUL, RAVER1, NR2E1, TRPM4, UBTD1, PPT2, RAB5C, PLCB1, IFT172, HOXB2, CACNA1I, DSG3, LGI4, HTR3C, GFRA4, TWF2, QRFPR, KXD1, POU1F1, KCNT1, WNT3A, POMK, RAPSN, HIRA, SLC6A20, NIPBL, NFASC
Column: NIHMS1537448-supplement-SI_dataset_2.xlsx-SI_Dataset_S2_MAGMA-neural-gene-Unnamed_94
Caption: of 698 manually curated gene sets with a neural theme (subdivided into eight categories) (**Supplementary Dataset 2**)

Genes (141): XCL1, MMP14, SNW1, SLC6A15, TRPM7, PIK3R1, GUSB, MAPT, PRLHR, HES1, PLCB1, LGI3, GNB1, TACR1, SLC5A7, EIF4E2, UCHL1, NT5C2, FABP7, CASP3, HCN4, PLCB2, RASA1, NCOR1, KIRREL3, MYO7A, PIKFYVE, TMED9, GABRG2, NDP, KRAS, CYS1, KISS1R, GK, EIF2AK4, FAM8A1, DRD3, KIF1B, EPB41L3, TFAP2C, SLIT2, PAX2, CX3CR1, PFDN5, VDAC1, TLR7, TOX3, TMEM176B, COPZ1, CLCN6, ARFIP2, SLC24A3, PEX2, MCHR1, POU3F2, CHL1, SPTBN1, ZFYVE16, ROBO2, PRKAB1, TAMALIN, MOB4, HIRIP3, P2RX5, KIF2A, GLB1, HLA-DQB1, RAF1, GABRA3, EGR2, GNAI1, HDAC4, METRN, LOXHD1, RAB3A, NEUROD1, RARG, DIRAS2, HOGA1, ACAT1, LIMK1, ECPAS, SCNN1G, DOCK7, STAB1, TMIE, CYP2J2, CREBRF, NAGLU, HTR3C, BBS10, NEXMIF, HCN3, HES5, NDUFS3, PTCH1, HIF1AN, MYH2, PSAP, CACFD1, PLEKHF1, PTPRS, WNT10A, SHISA9, CXCR4, GLI3, DLX2, GPC1, PTH1R, MED12, C5AR2, CACNA1H, ITPR1, SHARPIN, LRP6, GRIK3, PLXNA4, VAX1, SLC6A3, CHRNA6, DNAJC5, TEAD1, DSPP, RALA, NCALD, DLC1, SYN3, TP53, SCRIB, TFAP2A, GRID2, PPP3R2, KCNQ5, PHGDH, PCDHB3, WHRN, DOK7, CITED2, LRRK2, ITSN1, HTR3D
Column: NIHMS1537448-supplement-SI_dataset_2.xlsx-SI_Dataset_S2_MAGMA-neural-gene-Unnamed_95
Caption: of 698 manually curated gene sets with a neural theme (subdivided into eight categories) (**Supplementary Dataset 2**)

Genes (143): PDE6A, LIN7B, LAMA5, DNAJB12, LMTK3, TRIM32, SLC6A8, DRD4, NRIP1, STIM2, MYH4, GNB2, MAG, NEK8, HELT, LIX1L, NAGLU, CITED2, RPS27A, MAPK8IP3, MAPK1, GAD1, MC2R, GRB2, ARNT2, COPG1, TP53BP2, HPCA, C11orf65, ADGRE3, SSBP3, CACUL1, DLX5, SERINC5, PXN, SLC2A9, RPS6KA3, PICALM, NEFM, PCDHB2, CACNA1G, GNAI2, ABI1, HNF1B, ATP8B1, ROCK1, GNPTAB, CLCN7, TRPC1, HTR3E, SFXN1, KDM2B, ZBTB18, CYP3A4, PAK3, CADPS2, SEC23IP, CXCL12, GLI3, VDAC2, HTT, TH, TUBB4A, LTBP1, SLC12A7, RAB4B, PIK3R2, PLCB2, RB1, TBXA2R, SLC26A2, VEGFA, PTEN, ARHGAP42, GRIK4, TGIF1, FGF7, HTR3D, GABRA4, GLB1, GRN, GNPAT, NT5C2, TMEM37, ME1, NDEL1, DNAJA3, ATRX, TGFB1, PARK7, SLC17A8, CEND1, HSD17B2, ITPR2, PTPRC, RAP1A, PLCB3, LPIN1, TBC1D9B, DTNBP1, MYO15A, L1CAM, NAV1, POU4F1, CACNG3, NDP, WNT10B, KCNK15, CRK, PRNP, EIF2S1, NCMAP, KCTD11, PRLH, PEX5, KCNS1, PRKACA, WIPI1, SPRED1, FES, DISC1, MT1G, TLR9, CNTNAP2, NEUROD2, SYNPO, RAB26, SFN, ATP6V0A2, LMTK1, ARX, OLIG2, TRPV6, MBP, LIN7C, SLC8A2, VCL, KY, IRGQ, RAB34, ROBO3, MN1, SIX1
Column: NIHMS1537448-supplement-SI_dataset_2.xlsx-SI_Dataset_S2_MAGMA-neural-gene-Unnamed_96
Caption: of 698 manually curated gene sets with a neural theme (subdivided into eight categories) (**Supplementary Dataset 2**)

Genes (138): LPAR4, YIPF3, ROCK1, KIFAP3, GRIK2, GABRQ, GABRA5, TRPC3, GDI1, ABCB1, DNAJC5, DOC2B, PRL, SEMA3F, CACNG2, RECK, HTR3B, PIK3R3, LMX1A, HSPG2, LAMC1, RYR1, VDAC3, NOS1, FGF14, HYDIN, SLC6A4, YWHAQ, GJC3, MARK2, NDUFS4, PCDH19, DNER, SAA1, NGFR, PDE6C, EIF3A, MKI67, HTR6, PRKACB, RELN, SNCB, IGF1, TMEM59L, IL18, CSMD1, TRPM4, ATG7, DOK6, RAB38, SYPL2, NFIA, HTR3E, RPGRIP1L, NLGN1, SALL1, BHLHE22, PANK1, GSK3B, OGFOD2, PLPPR4, SPEN, COQ7, DUSP6, DMD, TMEM38A, PLXNB2, STXBP1, GLRX, MC5R, SCT, NKX2-1, RAP1B, VEGFA, ATRN, RBL1, AKT3, SMAD1, SIX4, DKK1, AGTPBP1, MNT, SGIP1, NLGN4X, WNT11, TRPM6, PDYN, GNB4, PLCB3, PLCB4, ITPR3, LRRTM1, SON, HPN, PTPN13, HSD17B7, MAPK3, TPH2, BBS7, KCNQ4, SDHD, AP3B1, TGFB2, PDSS2, KCNS2, HIC1, GNB3, MT3, TRIM2, DUSP1, TGM2, GNAI3, TP73, CACNG8, NMU, NR2E1, GNAL, SYNRG, MMP3, FGF2, TPP1, SHANK3, LTN1, ADGRG7, LINGO1, FBXO45, HES5, DEAF1, CHRNA9, SLC18A2, GRIK5, EIF4H, DTNBP1, DRD5, MYO1C, CYP3A5, OCLN, RYK
Column: NIHMS1537448-supplement-SI_dataset_2.xlsx-SI_Dataset_S2_MAGMA-neural-gene-Unnamed_97
Caption: of 698 manually curated gene sets with a neural theme (subdivided into eight categories) (**Supplementary Dataset 2**)

Genes (135): LASP1, MAPK8IP3, RAPGEF1, AGRN, CCL11, SFTPD, TRPV3, PRKACG, ZDHHC5, GALP, PLCB4, MDK, ZIC3, OR2B2, SEC31A, KCNS3, PLXNA1, NEUROD2, TP53BP2, AKT3, LMX1B, NKD2, NLGN2, DSP, TRPC6, NDST1, HJV, ANK2, BLOC1S4, MYO5A, MSX1, KCNIP4, GNAO1, GRIN1, RBL2, AAK1, PITPNA, HTRA2, DUSP3, NOS3, TBR1, GNB4, SLITRK5, NFIB, TSC1, EN1, WNT16, SYT3, BARHL1, PSAP, COPE, TANC1, ATP6V0A2, SNCA, LHCGR, GRB2, INO80E, SYT10, SLC17A7, SMARCA1, ARFGEF2, ROCK2, UNC79, PDE6G, PPP1CA, DRAXIN, HTT, ODF2L, NEK11, SMAD2, ACSL4, PCSK1N, TRPC4, LDLRAP1, CWF19L2, IL1RAPL1, DAPK3, SOSTDC1, CITED2, AGAP2, LBX1, NEFM, PRNP, ZDHHC17, NR2E1, ACTN4, KCNAB1, NKX2-2, SLIT1, DNAAF4, TEX12, DLGAP1, FKBP8, MYRIP, EDARADD, SC5D, DENND10, PTPRZ1, PNRC2, DOC2A, DYRK1A, PENK, CACNG7, FGF8, PURA, GFAP, CCL2, CACNA2D3, HES5, DUSP6, NALCN, FMR1, RYR2, DYNC2LI1, CCT7, UCP2, SLC38A1, DNAH5, DUSP1, HPRT1, OBSL1, CLN3, DLGAP2, CNTNAP1, WASF2, WNT1, CACNA2D2, DIXDC1, BACE1, HMX1, SLC12A6, UCHL1, GABRA6, GNAL, GNAI2
Column: NIHMS1537448-supplement-SI_dataset_2.xlsx-SI_Dataset_S2_MAGMA-neural-gene-Unnamed_98
Caption: of 698 manually curated gene sets with a neural theme (subdivided into eight categories) (**Supplementary Dataset 2**)

Genes (135): DRD2, GABRB1, PTH2, SLC6A17, COPZ1, CXCL12, DICER1, MYO5A, BASP1, STX1A, HECTD1, HIF1AN, CXCR4, NCMAP, PPP1R17, DOCK3, SKOR2, DLGAP3, CACNG6, ID2, ZNRF1, TSC2, SAA1, TRPC5, PINK1, NPY2R, AFF2, ZMYND11, NLGN3, TRPV5, SLC17A5, ZIC3, FGFR2, DCLK1, KCNJ3, FOXA2, DLGAP1, HRAS, EEF2K, IDO1, DCX, SCN11A, NPY, CLN5, FEZF2, SLC17A6, AKT1, PRKACA, CXXC5, NEUROD4, DSTYK, NKX6-1, AKT3, BATF3, KIFAP3, KCNAB2, MSX2, NPC1, LRP2, SEMA3A, PPP1CB, PURA, REST, PKD1L1, SEC31B, KCNV1, LEP, CCR10, SGSH, HTRA2, SPINT2, GNAS, ARFGAP1, ALS2, CACNG4, GUSB, MYO6, NEDD4L, PRKCA, FAIM2, ITSN1, RYBP, CCL3, GIGYF2, GRIN2A, SSH2, USP28, NRBP2, NOS1, SEC16B, ARX, SETBP1, PROP1, ADAM17, WNT2, FBXO2, OR2B6, GRAMD2B, ROBO1, RELA, TNR, ATF5, NEFH, CPAP, P2RX2, DYRK1A, GNAT3, MECP2, SOD1, SUFU, GNPAT, GRIN3A, TP73, KCNH6, BRSK1, SMPD1, GNB5, NAGS, SFXN4, POLG, SMAD5, SUZ12, PLXNA4, SLC29A1, E2F4, PLAT, AP3B1, VEGFA, LTB4R2, GLRA1, DLC1, RPL26L1, PDE6B, KCNB2, MPDZ
Column: NIHMS1537448-supplement-SI_dataset_2.xlsx-SI_Dataset_S2_MAGMA-neural-gene-Unnamed_99
Caption: of 698 manually curated gene sets with a neural theme (subdivided into eight categories) (**Supplementary Dataset 2**)

Genes (130): MYLK, BAG6, DACH1, POMC, ITPR1, MTMR2, NIPBL, APOA4, NDNF, CXCR3, PKD1L2, GRIN2B, SH3GL2, GABRB2, GRM1, PPP2R5D, COPG1, HSP90AA1, MEST, PBRM1, SNAP25, NOS2, PRKCB, LMO4, SET, PCDHB16, CCL3, BAG3, NOTCH1, DDOST, CNGB1, TRPC6, HOMER3, PLA2G6, GNB1, SLC25A15, KCNV2, CHRNA10, NFE2L2, ROBO2, FCHO2, GNG10, KCNK16, KCNJ5, SUCNR1, TULP3, SH3BP2, LRP6, HTRA2, LGI4, EPS8, PSEN1, OSTM1, AGTR2, L1CAM, SLC26A4, NUP50, OPRD1, AHI1, FIS1, DTX2, LHX1, CERS2, NRCAM, IGF1, FBXO45, PRDX3, ZW10, ICMT, DYRK1B, TPBG, FOXG1, AKT2, PPP1CC, CADPS2, NAPG, KCNK5, DENND1A, NOX3, TRPV4, NCS1, WNT3A, GAK, LHX2, HOXA1, SEMA3B, SOD2, ID4, CD207, ACOT13, BCKDK, PRKACB, TP73, DRD1, ITGA10, NAPA, HTT, C2CD3, GLRA2, TPCN2, XRCC2, SEC24B, FOSB, POU4F2, MYO16, RIMS1, KCNK6, NELL1, NPY2R, RHOA, SYT12, TNK2, SFRP1, EIF2B4, NFASC, ASPM, RET, OTP, LDLRAP1, TACR3, ITGA5, PVALB, THY1, SLC5A7, ANP32B, E2F5, MEF2C, ALCAM, FAIM2, WNT2B
Column: NIHMS1537448-supplement-SI_dataset_2.xlsx-SI_Dataset_S2_MAGMA-neural-gene-Unnamed_100
Caption: of 698 manually curated gene sets with a neural theme (subdivided into eight categories) (**Supplementary Dataset 2**)

Genes (129): DNAJC5, PTGES3L-AARSD1, NGFR, SYT2, MAOA, SLC11A1, QRICH1, GNB2, DUSP4, VAV2, NDE1, CLDN25, DAPP1, ICAM5, TRPM8, MYLK2, LIAS, FIGN, RORA, CCL19, MAVS, KCTD13, PRKACG, NECAP1, RAF1, SEMA3A, ITPR2, GNAI1, HOXA2, TGFB1, KCNJ6, DRD2, ARHGAP35, CHL1, PPP1R1B, SEMA3C, FEZF2, EBP, PTPRS, XRCC4, FYN, WNT3, MYO15A, SCRIB, MGAT2, NPC1, ARMC9, AGTPBP1, SEC31A, UPF3B, SOD2, CLCF1, PLXNA4, IFT172, ITSN1, CALHM1, PGBD1, RIPK2, DYNC1H1, AP2S1, MYCBP2, GNG11, SMAD1, MEN1, ZP3, EIF2B2, ERCC5, NTRK2, PLA2G12B, SHH, CNGA2, GPD2, TRIM9, KCNK17, PRKACB, AKAP6, EPB41L3, UNC13A, SERPINF1, GRK5, GJA10, BCL2, GRM2, TRPC7, DNM1, MPZL3, CNIH2, ATP6V0A4, SRPK2, GRIN2C, LIN7B, MDGA1, HOMER2, BLOC1S6, IL6, NPY, TSKU, HIC1, KCNH4, CACNA1I, GABRB3, APOC3, LLGL1, NPFF, ZDHHC15, DEAF1, HIRA, KLHL12, ESRRG, OPRK1, IFT88, SFRP2, DPP4, KLF7, IGF1R, ECE1, HSP90AB1, FOXC1, PEX2, ROBO1, POU4F3, GPR88, NFIC, PRKCG, SORCS1, GPR34, AP1G2, CLTRN, TSC1
Column: NIHMS1537448-supplement-SI_dataset_2.xlsx-SI_Dataset_S2_MAGMA-neural-gene-Unnamed_101
Caption: of 698 manually curated gene sets with a neural theme (subdivided into eight categories) (**Supplementary Dataset 2**)

Genes (131): APOA1, PIP5K1C, CCL21, PRKX, PLXNB2, WNT5A, HOXA3, SIGIRR, USP18, MPRIP, GPR139, TSC2, LMO2, IL6ST, DAZL, KCNH3, KDM2B, AP1M1, RGS10, SCFD1, BARHL2, STXBP1, SHH, KCNE2, HMX1, SIM2, GNG12, PI4K2A, PPP2CA, EPN2, ELAVL2, SIX1, PRKCB, VCL, KCNH7, HOMER1, NOS2, MAP3K11, CEND1, EVC, DUSP5, PFDN5, GABRD, CNTNAP2, CERS1, COL4A1, UNC5C, SHANK3, GABBR1, TMIE, SCG3, ATXN1, XRCC5, SMAD9, CLIC5, POMGNT1, ROBO2, NPY1R, WNT3A, RAB9B, BLOC1S5, OPRL1, UBE4A, TUSC3, CPZ, DNAJC5, CACNA1C, PHGDH, THBS1, PLA2G6, MARF1, GRIN2D, PALLD, KLHL17, NRL, ACO1, MYO15A, RPS27A, NCKAP1, SYNPR, DYRK1A, S1PR4, PPT1, CCDC88A, NPR2, TWIST1, RPS6KA1, WDR36, SYPL1, GNB3, CCR10, CNGA3, LAMP2, GLIS2, RB1, FFAR2, PRKCA, CIDEC, NR4A2, GLRA3, IL10, MYLK3, EIF2B5, SPARC, HSPA8, OCRL, OTX1, KAT6B, GNAQ, AGTPBP1, MGAT5, CACNA1H, SYT2, KCNJ9, PITPNM2, NFIA, SOX2, ITPR3, DPP7, TMED10, JPH2, C3AR1, RPGRIP1L, CATSPER3, SEMA3D, SLC8B1, FOXJ1, EDA, ECE1, GRM3, BLOC1S2
Column: NIHMS1537448-supplement-SI_dataset_2.xlsx-SI_Dataset_S2_MAGMA-neural-gene-Unnamed_102
Caption: of 698 manually curated gene sets with a neural theme (subdivided into eight categories) (**Supplementary Dataset 2**)

Genes (128): PRKCG, CDK5RAP2, PHYH, ACTB, INSM1, SHANK1, HOXD1, NCOA6, MYLK4, WNT4, GPR37, RPGRIP1, PPP2CB, UCN2, ITGA1, JMJD6, HRK, SLC32A1, GHRL, DICER1, TRPM3, RORA, SSBP3, RAB17, SREBF2, HRAS, RPS6KA2, OPRM1, CCDC15, THBS4, RAB14, KDM6A, SLC38A1, RBFOX2, GRM8, PAFAH1B1, PRDX2, STXBP3, GNG13, CATSPER4, EFNA2, SNCB, CHRNA6, HRH4, CACNA1G, CUZD1, RAB3D, PLPP5, DBF4B, MITF, DNER, CLIC5, LPAR1, GABRE, MMP14, TIAL1, TENM4, MTMR2, PICALM, ATRN, TYROBP, KIF22, CRH, MAPK8IP3, PRNP, RYR1, CNR1, TUBB2B, SIX1, OPHN1, NPC1, SCRIB, ABCC9, BLOC1S3, EIF4H, MYL6B, GRIP1, NPY2R, NEK8, SLC17A5, GNB4, KCNG4, SH3GL2, KCNE4, CABP1, TREH, NEUROD4, MANBA, FAAH, XRCC1, FOXB1, XCL1, TTL, MCOLN3, NPBWR1, VAMP1, YBX1, S100G, JMJD7-PLA2G4B, FTO, CXCR2, TBR1, CACNA1D, NTF3, JPH3, ERBIN, EP300, EDNRA, DRD1, SCN1B, MAP3K12, SEMA3E, SIK3, GRIA3, GALR2, LMX1A, PRKCB, EHMT2, FMR1, RAPGEF1, FOXA2, SCAP, RBM27, GABRA1, HIP1R, SEMA3F, E2F5, PROKR2
Column: NIHMS1537448-supplement-SI_dataset_2.xlsx-SI_Dataset_S2_MAGMA-neural-gene-Unnamed_103
Caption: of 698 manually curated gene sets with a neural theme (subdivided into eight categories) (**Supplementary Dataset 2**)

Genes (128): ATP6V1C1, BAG3, EFR3A, MAP1B, MYCBP2, GABBR2, ITGA6, CLIP2, P2RX6, GSN, NMS, SAMSN1, MCAM, RPL27A, FEZF1, AGAP2, CLIC3, KCNG2, UBE3A, PIK3C2A, MN1, KCNH8, RELN, NRP2, GABRA2, CACNA1F, BRSK1, AKAP9, GNG2, LGI1, CHD5, TMED2, PCSK7, SCG5, MGAT2, SLC17A7, HOXD3, OPRD1, DTNBP1, EBF1, PTPN9, OTP, VAMP2, NR2C2, GSK3B, FGFR3, ADAM22, TANC2, GRK5, LPAR2, EDNRB, ROR2, RAB23, GNB5, VCL, PITX3, BAG6, ITGA2, PAOX, SEMA3F, PRSS16, SHANK2, EDN1, SAP30BP, MCOLN1, PPP2R1A, SPAST, NTF4, LMX1B, HOXA1, PHOSPHO1, SNCA, RYR2, PRLHR, PAX2, DRD2, RPS6KA3, COBL, CYCS, PRIMA1, SLC12A2, BHLHE22, ADGRA2, INPP4A, SV2C, YWHAE, OCLN, GRIP2, PRKCG, CACNA1G, SNAPIN, GABRG1, KCNH2, NTRK2, SLC24A3, GNAL, NR4A2, UQCRQ, BARHL2, FRS2, NR2F1, NOS1, OCRL, KLF13, NEUROG2, SLCO1A2, FBXW8, RAB39B, MAPK1, SLC8A1, DDX21, TFAP2A, SYT7, AP3B1, MTOR, ATMIN, ORAI1, SKI, ELMOD1, SYT9, CECR2, WNT5A, TRAPPC14, TMED7, CNTF, KRAS, MYBL1, ADIPOR2
Column: NIHMS1537448-supplement-SI_dataset_2.xlsx-SI_Dataset_S2_MAGMA-neural-gene-Unnamed_104
Caption: of 698 manually curated gene sets with a neural theme (subdivided into eight categories) (**Supplementary Dataset 2**)

Genes (123): GABRA3, KCNMB2, SLC8A3, NRAS, RYR3, UCN, RPS6KA5, GNG3, MCHR1, ARID5B, LPAR5, INPP5F, CNTFR, CHD7, CERS2, LRP8, SFRP2, OPRD1, WNT5B, SOX2, SOD1, ARHGAP32, S1PR1, NRP1, SETD2, PLXND1, ITGA2B, NTRK3, LIAS, ATP6V0D1, CACNA1S, CCT8L2, PRKX, VEGFD, ELOVL3, NRBP2, CADPS2, PREB, TSNARE1, LCLAT1, POU1F1, SYT11, HCRTR1, SHH, KCNV1, QPCT, TFAP2B, SHANK3, NCKAP1L, NEUROG3, HTR3B, NTRK1, IFIH1, HOXA2, RUNDC3A, HOXD4, ARL6, SOBP, FSHR, ITGA5, NPTN, KCNQ4, PCLO, NOS2, GABRG2, SPG7, VDAC1, PHF6, KIF11, TSKU, STX12, LRP2, MDH2, ATXN1, DDX50, MAPK3, UNC5C, ZBTB20, CIT, PSAP, STIM2, RPGRIP1L, DRD3, HRAS, AGO1, SEMA3G, GNG10, SLC32A1, MNT, PAX5, DDR2, ARHGEF12, SYT6, SLC25A39, PPP2R1B, KLHL22, EDNRA, SOS1, EXD3, MARCKSL1, QKI, RAB8B, GRIA1, OTC, MYO7A, ZNF423, MCU, BCAP31, MAP2, WNT1, SAR1B, TMPRSS4, KCNH1, NPAS3, ADGRG4, TNF, MAFB, LRRK2, PDE1A, CNTNAP2, ITGA6, EPM2A, RDH12
Column: NIHMS1537448-supplement-SI_dataset_2.xlsx-SI_Dataset_S2_MAGMA-neural-gene-Unnamed_105
Caption: of 698 manually curated gene sets with a neural theme (subdivided into eight categories) (**Supplementary Dataset 2**)

Genes (122): NTRK2, JMJD7-PLA2G4B, CYTH3, AGO2, ITGAV, SEMA4A, IFT52, DMXL2, CACNG8, TRDN, SYK, SOX9, SIM1, LIPK, LSS, FEZF2, AGO4, ZNF423, CARD9, KCNU1, ADGRF3, NOX1, ALDH1A2, JUN, ARAF, TAC1, RPS6KA6, VEGFA, ASIC2, HRAS, SOD2, PPP2R2A, MSX1, FUS, NR4A3, LDLRAP1, STX16, SCNN1A, DDX56, HOXA3, OXT, CACNA2D4, SLC17A6, NOS3, SCAMP5, GNG11, EDNRB, SPG21, SYNGR3, FOXP3, ZIC2, SCN4B, ECM2, ITGA5, SEC16B, ELOVL6, FOXP2, CLDN11, PI4KA, SOX5, PTGS1, ADGRG6, MAPK8IP1, PSEN1, MAPK8IP3, FIGN, MCMBP, GABRA4, FOXF2, FKRP, GRIA2, DOK7, LAT2, PKM, ATXN7, TOP2B, NAPA, SPTAN1, AKAP7, CNTN1, MECP2, UNC79, KCNJ10, TNFRSF11B, GABRG3, SBNO1, TGFB2, MCPH1, POU4F2, CLSTN3, LRTOMT, BTG2, H2AJ, NRG1, GIGYF2, KCNAB3, EFNA2, GNG4, CERS6, VLDLR, DRD4, BLID, PAX6, PRKAA2, PALLD, POMT2, LRP6, DISC1, BLOC1S6, WNT6, NDUFS4, OPRK1, XRCC2, STX1B, RAB39A, PDE1B, SLC9A6, GPR39, SMARCA1, PIP5K1C, VAC14, HCRTR2
Column: NIHMS1537448-supplement-SI_dataset_2.xlsx-SI_Dataset_S2_MAGMA-neural-gene-Unnamed_106
Caption: of 698 manually curated gene sets with a neural theme (subdivided into eight categories) (**Supplementary Dataset 2**)

Genes (124): IFT172, PPP1R9B, SLC17A7, SIRT1, TGFB3, HR, CHERP, OTX2, SPTBN2, MSX2, SLC17A8, SIX1, FGF17, ASIC3, GALC, GNB2, NR4A3, CACNA2D2, TRPV1, GNG5, KCNJ12, RBP3, KIF1B, COL4A1, NVL, EFNA3, LTBP1, STAB2, VEGFB, SCYL1, SCNN1B, PDYN, OPRL1, MICU1, ADGRA3, ELAVL3, FFAR1, KRAS, POU4F3, PRKAB1, INA, TMED3, NHLH2, PACSIN1, SDF4, CEP290, VPS33B, CADPS2, PHOX2B, TACR1, DAGLB, NTSR1, HIF1A, KCNJ16, SRPK2, RPGRIP1L, TP53BP2, MET, LTA4H, DUSP4, ZIC2, SH2B1, CACNG7, SOX11, AKAP6, TRIM9, CACNG5, SNX13, PHC1, NTRK3, SYNGR2, HOXD1, DGKB, KCNV2, PRPF19, SMO, KLHL1, GABRP, SYT1, LZTS3, LHX1, HTT, SLC40A1, RAB14, GRIN3A, FOXD1, RAF1, CHD7, MCOLN3, GNG12, CISD2, GRIA3, SDCCAG8, GABRA5, GRB14, SLC25A25, WNT7A, ALDOC, ENPEP, SPINT1, LRP8, HRK, MICAL2, ITGB1, PDGFRA, SEC23IP, PTGS2, DPYSL2, KY, PPP2R2B, PTPN4, SEMA4A, SEMA4B, SUFU, PRKN, ARHGEF6, CRTAM, FYN, SBF1, HSPG2, KMT2A, DRD5, ITGA9, CDC42BPB
Column: NIHMS1537448-supplement-SI_dataset_2.xlsx-SI_Dataset_S2_MAGMA-neural-gene-Unnamed_107
Caption: of 698 manually curated gene sets with a neural theme (subdivided into eight categories) (**Supplementary Dataset 2**)

Genes (126): ITGB8, TF, CLEC7A, ELMOD1, RYBP, ERG, MID1, PEX11B, PFDN1, PCSK6, PLPP4, NDST1, CYFIP1, GABRQ, LRP8, SYT10, CPLX3, MAPKAPK2, SCNN1D, SOX2, ELFN2, PRKAB2, EPCAM, MYCN, GRIN3B, BBS12, LHX6, GNG13, GDF15, BRAF, PRKAB1, KCNJ15, KCNK6, TRIM9, SYT1, SLC17A8, RDX, PRKCE, KCNMA1, SNAPIN, MAPK8IP3, GABRB2, LIMK1, FMR1, ADGRG5, CXCL13, APH1A, XRCC6, NEUROG2, GRB2, SP3, KCNB2, SDS, ZNF540, OR8D4, HOXD3, PJA2, ZIC3, PPP2R2C, GNG7, YIPF1, SYT2, ORAI1, NRAS, NRP1, WNT7B, FLG, STAU1, SBF2, TP73, CACNG3, GATAD2A, TNF, PDYN, ALS2, LMNB2, SYNGR1, RAB20, GABRA4, EFNB1, SLC6A3, NR4A2, TBXA2R, CACNG4, FZD3, RAF1, IFT88, CCR2, HOXA1, ENAH, STXBP1, PDE6A, NKX3-1, HDC, KCNG3, CRMP1, COL11A1, SPATA7, GRIA4, SH2B2, TRPV2, SOX8, LRRTM1, LEF1, EBP, TMEM25, AP3M1, VDAC1, ITGAV, SCN8A, PMFBP1, ZIC4, OTP, PGR, DGKI, CACNG6, FOLH1, SPTBN4, VEGFC, PTPRG, SDCCAG8, EFNA5, SRC, SEMA4C, OPRM1, GAL3ST1
Column: NIHMS1537448-supplement-SI_dataset_2.xlsx-SI_Dataset_S2_MAGMA-neural-gene-Unnamed_108
Caption: of 698 manually curated gene sets with a neural theme (subdivided into eight categories) (**Supplementary Dataset 2**)

Genes (118): POMK, KMT5A, TLR1, PRDM8, ICAM1, CACNG2, TRPV4, ORAI2, AGRN, LCLAT1, SEMA4C, RHO, NRROS, EML3, KCNH5, ITPK1, GNG2, SKI, NF2, NUP155, CDH23, SEC31B, SLC1A3, SLC1A1, IDS, SYNGAP1, DDX25, FUS, RAB11A, LY6H, ZNF148, LEF1, SRF, TTC8, OAT, RASSF9, TNFRSF12A, CHD7, GRID2, RAB22A, KCNAB1, GABRR1, ITGB1, MKKS, MBTPS1, BBS5, PENK, SPTBN4, PTPRZ1, PHOX2B, TBX1, SYT2, MYBBP1A, ADGRF4, GNG8, NR2F1, SLC6A17, SEMA4D, CELSR3, HOXD4, KCNK6, KCNK18, GABRB3, KCNQ2, WNT8A, MAP2K1, WDR11, PRNP, PKMYT1, EFNB1, PCLO, TMED9, GPHN, GABRA5, PDE6C, F2R, PDCD1LG2, COL13A1, SCNN1G, AFF2, NMBR, ACOT6, SLC32A1, HNF4G, CYSLTR1, RAPGEF3, PLCB1, SCRIB, WNT3, PPP2R2D, PRDX2, CLCA2, PRKAG1, UQCRQ, SMARCC1, TRMT1L, PFDN5, SH2B3, CATSPER1, ELANE, AFF1, CEND1, OR10G8, SEMA3E, TLN2, IFT46, TGM2, DIP2B, TP53, KCNJ16, UBE3A, ADNP, PRKN, PARD3, MARCKS, PAX1, ATP10D, FOXP2
Column: NIHMS1537448-supplement-SI_dataset_2.xlsx-SI_Dataset_S2_MAGMA-neural-gene-Unnamed_109
Caption: of 698 manually curated gene sets with a neural theme (subdivided into eight categories) (**Supplementary Dataset 2**)

Genes (118): DNM1, GRN, HPRT1, CACNG8, TBX15, SERPINI1, ZDHHC15, ELFN1, FGFR2, B3GAT1, SOD2, GAD1, HSD17B7, MBOAT4, GNGT1, EOMES, KCNJ2, HRAS, GABRD, HCN4, PPP2R3A, JUN, OPA1, ARHGAP33, TDO2, AHI1, NLGN2, FEZ1, ABCA12, SLC1A2, PRDM8, GRIP1, HSP90B1, NOS1, STK4, SCN11A, PCMT1, NFE2L2, DISP1, MCHR2, PRCP, EN2, ARHGEF10, UNC93B1, CELSR2, PRKAG2, RELN, PAX6, TRPV2, SALL3, GABRR2, DCTN1, PACSIN1, RASGRF1, GMNN, MSX1, SLC6A8, TRPC1, TLR3, GNG3, TMPRSS3, TPGS1, PLXNB2, PHYH, KCNQ5, KCNT2, SLC9A1, CP, VRK1, CUX2, SLC18A1, NECAP1, CABP4, LMNB2, PDE6B, ADGRF5, ORAI3, KCNIP2, WNT8B, MCUR1, HAPLN2, VAMP3, ERG, SH2D3C, CCR9, LUZP1, AMBRA1, EFNB2, RIMS4, SGK1, SEMA4F, FFAR1, BRWD1, IFNG, USP47, APP, FOS, MACROD2, ST8SIA4, NME5, AFTPH, SHC1, GJC2, SLCO4C1, WNT5A, TP73, TFAP2A, SLC26A9, IDUA, ITGB3, FYN, SMAD1, USP14, KCNQ3, GRIN1, XRCC4, WNK1, CATSPER2
Column: NIHMS1537448-supplement-SI_dataset_2.xlsx-SI_Dataset_S2_MAGMA-neural-gene-Unnamed_110
Caption: of 698 manually curated gene sets with a neural theme (subdivided into eight categories) (**Supplementary Dataset 2**)

Genes (116): SYTL2, PAX7, TFAP2B, BCL11A, SLCO6A1, CACNA2D3, PITX3, NPY1R, BLTP1, DOCK8, SMPD1, SLC25A12, SYN1, KIF2A, GNGT2, TLR4, SLC1A3, UTS2, DLG5, DPCD, JAK2, KCND2, RAB11FIP1, AIFM1, ENAH, LIX1L, BTBD9, TBX3, SLC26A4, SHC2, ERMN, GNG4, WNT9A, FKBP8, SLC18A2, TYRO3, PRKN, ABCA13, TERT, IL1R1, ERN1, FOLH1, GDF11, TYRP1, NFIB, DYNC2LI1, DOC2A, PDE8A, SOX2, GABRA5, GAP43, LDLRAP1, RGS4, PRKAG3, OPCML, TSNARE1, KCNH4, FZD3, ATE1, ZDHHC17, PCDH15, TRIM71, HMBS, SLC25A6, PPP2R3B, SPRED1, VANGL2, IFNG, MSX2, PDLIM5, TRPC6, SEMA4C, NUMB, L1CAM, SHANK2, GABRG2, KCNA1, LOXHD1, HCN1, YWHAE, NRXN2, KCNJ3, PSAP, ATF2, OXTR, SMAD5, GABRR3, MTF1, SGK2, GPR161, CXCR4, GRIN2B, ROM1, ISL2, OTOF, CHEK1, UNC13A, GRIK1, RASA3, BHLHE22, KCNE2, ZEB1, HSPG2, FIG4, EPHA7, P2RY12, PSENEN, SAR1B, EGFR, MMP1, ADGRG3, KCNQ2, DNER, SERPINE2, HRH1, SEMA4G
Column: NIHMS1537448-supplement-SI_dataset_2.xlsx-SI_Dataset_S2_MAGMA-neural-gene-Unnamed_111
Caption: of 698 manually curated gene sets with a neural theme (subdivided into eight categories) (**Supplementary Dataset 2**)

Genes (114): CDK5R1, IHH, NSMCE4A, GAL, UBE2V2, TP73, NFIC, CEP152, KLC1, SLC17A5, ALX1, PUM1, MECP2, CCKBR, CRH, KCNE2, B4GALT2, HNF1B, SUFU, PEX13, KAT2A, KCNJ4, MDFI, STX17, TMEM37, SEMA3A, GRIK2, DGKE, SLITRK1, RYR3, EGR2, RGS14, PAX9, MLC1, PAX2, KCNE5, TRPM8, ARL8A, PLAT, RAB6B, PSEN1, IL4R, RNF38, RIPK2, MAPK3, CACNA2D2, CADPS2, NPAS3, KCNQ3, ZIC2, KCNJ6, DLST, SLC17A8, FYN, GAD1, TXN2, RPS6KA5, SUZ12, LPAR3, PITPNA, NR2F1, AMIGO1, EGR1, SLC6A4, BLOC1S2, FA2H, MTHFR, TGFB2, ADGRA2, AKAP9, ACRV1, SEMA5A, KCNE3, NRCAM, RASSF5, TCF15, P2RX1, SCN3B, NDST1, TMED9, SLC1A6, TCF25, SCG2, NCAM2, PPP2R3C, IFT122, SGK3, KCNN2, CXCR4, F2RL3, GRIA1, H2AX, ABT1, RBL2, UBA52, SOX3, P2RX2, COLEC12, SCUBE1, EPHA8, SPTBN2, HTR1A, SPTBN4, GNG5, NMBR, SHC3, CLINT1, PDYN, RORA, WNT9B, NLGN4X, GRPR, TMEM178A, SIRT1
Column: NIHMS1537448-supplement-SI_dataset_2.xlsx-SI_Dataset_S2_MAGMA-neural-gene-Unnamed_112
Caption: of 698 manually curated gene sets with a neural theme (subdivided into eight categories) (**Supplementary Dataset 2**)

Genes (118): TSPAN17, TACC2, KIAA1549L, PFDN5, RGS20, KCNJ5, ISLR2, TGFB3, CPLX4, GABBR1, FOXP2, TCF21, LHX5, MDM4, TUBB3, EMX2, DNAH10, GUCY2C, PDCD1, SARAF, TCOF1, KCNQ5, OCA2, UBB, PTPN6, PPP2R5A, ARX, SH3TC2, KLHL1, RILP, TAL2, ZIC3, RANBP17, GRHL3, GAD2, NODAL, MFRP, IBTK, HTR1B, CUL5, PI4K2A, TRPM6, MYCN, SALL4, SHTN1, ATXN1, ESPN, NPB, RAB39B, PLP1, EPHB2, MAPK8IP1, PBX1, CRMP1, KRAS, AP4E1, PLA2G7, TLR2, IL6, SRPRA, KIT, SLC8B1, FGFRL1, VEGFB, IFT88, TRPC3, GBA1, EIF4G2, CNTNAP2, GJC1, SLC1A7, OTP, KCNJ3, RAB10, PTK2B, GALR1, CHRD, SCRIB, ROCK1, MARK2, CDK5R2, PLCB4, NOD1, PLAUR, TPH1, GABRB1, BLOC1S3, PSMD11, HECTD1, THRB, ASIC3, LEF1, IL1RAPL1, GRIK3, DTNBP1, TSKU, HCN4, FGFR1, NTAN1, SEMA5B, NAPA, P2RX2, SV2B, IL4, EPS8, MAZ, IDS, RUFY3, SLC17A3, GDI1, SHC4, GNG7, COPG2, NLRP3, NDE1, RP1, GRIA2, PENK
Column: NIHMS1537448-supplement-SI_dataset_2.xlsx-SI_Dataset_S2_MAGMA-neural-gene-Unnamed_113
Caption: of 698 manually curated gene sets with a neural theme (subdivided into eight categories) (**Supplementary Dataset 2**)

Paper: PMC6778520 (part 8 of 22)
